Source: Rummagene, which extracts columns of genes from supplementary tables. Genes are given as human symbols even where the study used another organism, and not in the table's order.

Genes (22): AHI1 ARL13B B9D1 B9D2 CEP290 CEP41 CSPP1 IFT172 INPP5E KIF7 MKS1 OFD1 RPGRIP1L TCTN1 TCTN2 TCTN3 TMEM138 TMEM216 TMEM231 TMEM237 TMEM67 TTC21B
Column: nihms885103.nxml--Unnamed_0
Caption: in two (32) or three (6) JBTS genes (38/907=4.2%; Figure 1A‴′ and B‴ and **Table 1**)  Comparison of population data from ExAC with observations from the JBTS cohort and the NINDs and UK1958 control cohorts for varying CADD score cut-offsJoint allele frequency of all CC2D2A alleles in ExAC a (%)CEP290AHI1TMEM67C5ORF42RPGRIP1LINPP5ECSPP1TMEM216TCTN1TCTN2TTC21BKIF7TCTN3B9D1B9D2ARL13BOFD1CEP41MKS1IFT172TMEM138TMEM231TMEM237Solve rate (recessive model) in JBTS cohortFalse positive rate in NINDS controlsFalse positive rate in UK1958 controlsObserved rate of heterozygous RDVs in ≥2 JBTS genes in individuals with JBTS (% of total)Observed rate of heterozygous RDVs in ≥2 JBTS genes in NINDS control datasetObserved rate of heterozygous RDVs in ≥2 JBTS genes in UK1958 birth cohort control datasetCalculated probability of finding heterozygous RDVs in any 2 of 24* JBTS genes based on ExAC joint allele frequencies

Genes (24): AHI1 ARL13B B9D1 B9D2 CC2D2A CEP290 CEP41 CPLANE1 CSPP1 IFT172 INPP5E KIF7 MKS1 OFD1 RPGRIP1L TCTN1 TCTN2 TCTN3 TMEM138 TMEM216 TMEM231 TMEM237 TMEM67 TTC21B
Column: NIHMS885103-supplement-Supplementary___Appendix__online_only_material__etc___1.docx-2-Table_S4_Comparison_of_allele_frequencies_in_NINDS_control_dataset_and_in_ExAC
Caption: Using Molecular Inversion Probes (MIPs)22,23, we sequenced 25 genes associated with JBTS (**Table S1**)

Paper: PMC5797514
